Gene lists read by software from the paper's tables and supplementary files (Rummagene). Names were converted to human gene symbols, whatever the organism studied; row order is not kept.

Genes (1338): LIME1, DOCK2, POLDIP3, BDH1, ADD1, RNF213, RGPD8, EMC8, LAT, IPO5, MOCS3, OAS2, UBASH3B, TNIP3, PPIB, RUNX1, SYCN, TMCO1, ARHGAP4, RPS26, PEX11B, FARSB, LRCH3, SNU13, CFB, PLTP, VDAC3, CNOT7, MYO1G, UFL1, HDAC2, CCT8, EXOC1, COL7A1, ATP6V1A, YARS1, NDUFC2-KCTD14, CTCF, TSG101, CCT7, SH2D1A, NDUFB7, ATP2A2, NUP98, KTN1, TM9SF3, PIK3C2B, BZW2, DCTN2, P4HB, TRAPPC3, HNRNPL, ZDHHC13, GC, DENND2D, EIF2A, CEP250, HACL2, EML3, CCDC127, CAPZB, CORO1B, TCERG1, ZHX2, CORO1C, TRIP12, ABCA13, RAB35, NOP58, SMC1A, DDX23, EIF2AK2, LRRC59, SF3B1, ATP6V1B2, HNRNPR, PYCR3, ALMS1, NIPSNAP1, EEF1D, ANXA6, CETN3, XRCC5, CKAP5, SYK, CIB1, SLC25A13, MDH2, DDX21, EEF1G, RPS20, EDEM1, ANP32D, CEP55, RPS8, S100A9, CEP97, PDIA3, PAK1IP1, NOP56, CISD2, DNAJB1, HAUS8, HNRNPH3, AP2B1, TRA2A, AUH, EMC1, WRAP73, VPS16, VAV1, GNB2, MOV10, CCDC77, GTPBP4, ZNF24, HLA-DRB1, COPB2, EPB41, ARHGEF2, NOP2, ABCE1, SRSF7, NDUFA3, CYP2U1, RNF31, CLPTM1L, HBS1L, GOLGA7, TRANK1, PTPRF, TOP3B, RHOT1, STK10, SNRNP70, PALM2AKAP2, ABI3, TRIM38, KRT10, MACROH2A1, HSPA5, LARP4B, ACADS, DNAJC13, AFG2A, GNB1, CD5, NCAPD3, GTPBP1, NOP9, MT-CO2, IQGAP2, OPA1, VPS45, VPS4B, NXF1, TNC, ERGIC1, LRRCC1, CD1E, CARMIL2, SPATS2, PTDSS1, COLGALT1, PRRC2C, PRPF19, RPL7A, DHODH, SRPK2, RBBP5, LARP1, MECP2, TSLIG3B, RPS6KA5, PRKAR2A, MICOS13, PACSIN2, KPNB1, NIBAN1, PIBF1, ATAD1, SAR1A, AJUBA, PDS5A, H4C4, POC1A, FOXK1, MMAA, ECHS1, ERP29, PCNT, SMC6, UBXN4, TWF2, NDUFA5, MAP1S, PDS5B, PLOD3, G3BP1, CYLD, DOCK5, RBM4, CTNND1, FERMT3, PCBP1, SORBS2, CDC5L, NUP210, CDC73, MATR3, TXNIP, LUM, SEC23B, SRP72, DIP2B, BST1, SPCS2, ACSL3, SERBP1, DTX2, PSMC5, DHX29, CAPN5, ARF6, DDX5, PGAP1, PCM1, CAMK1D, HAUS5, GAK, ABCF1, TPM3, GSN, RAVER1, HCFC1, ZC3H15, VRK2, PRF1, DNAJB6, RPS23, MTPAP, SLC25A12, MCM5, MVP, MTMR1, CEP350, RPS4X, DDX50, CEP78, YY2, VAPA, FMO2, WDR5, RCC2, NUDT21, USP9X, SH3BP1, IMPA1, CEP295, AKIP1, CTSW, TMEM11, CELA1, EIF3A, SSRP1, EIF4G2, MT-ND1, IGF2BP3, SARM1, RPL36AL, RPL8, RPL18, PRDX6, PARL, ACAT1, CACYBP, GNLY, KRT24, SMU1, KIF4B, ARHGAP30, NDUFA12, NCKAP1L, AGO2, SPICE1, CD8B, NEK2, EDC3, RASAL3, SGPL1, CDC37, SMARCA4, HAUS2, EIF1, GATAD2A, NDUFB10, CEP68, VASP, SEPTIN6, ZDHHC5, SEC24C, SNRNP40, HNRNPD, DDOST, ERP27, ZNF207, TMPO, ESYT2, MTCH1, SLC46A2, HNRNPU, SPTBN1, DCTN4, SRSF10, FGG, CCDC61, CYC1, CETN2, SLC25A11, TNXB, FAR1, SRSF4, RIPK1, EPB41L1, USP8, COPS3, PLEC, TMOD3, AP2M1, ANK1, SPTB, EMC4, RPS27L, PRKAR2B, ANKLE2, TXLNA, ANP32E, TMEM214, MYO9B, ITK, ZNF622, PTPRC, DDX41, HSD17B12, TFCP2, TEX10, ARID2, PRKDC, MAP4K1, SMARCB1, EPS15L1, AGK, EFHD2, DARS2, CREB1, DNAJC9, RPS7, CTNNA1, SBDS, LIG3, KARS1, LETM1, EIF5B, RBCK1, GAR1, DLAT, GEMIN5, VCAM1, ITSN2, EXOC2, HNRNPAB, ZCCHC3, MPO, EWSR1, FARSA, ARF1, FAS, VPS18, TUBGCP2, KRIT1, STAU1, RPL18A, DYNC1I2, GMPR2, SQSTM1, UQCRC1, ALDOA, NUDC, FMNL1, GPSM3, EXOC3, EDC4, NUP107, ERBIN, ACTR2, NIPSNAP3A, SMPD4, RB1, SRP68, ATP5MGL, RFC3, DGKZ, MORF4L1, MAP2K7, MAN2A1, EIF3CL, DNAJA2, NDUFV1, EIF4A3, IFI44, OAS1, PYCR1, HADHA, GLG1, THEMIS, PLBD1, NUP133, B2M, ATP5PB, HSDL1, BAG2, PI4KA, PNPT1, REG3A, VPS11, NCAPD2, GIT1, EIPR1, NIN, ELMO2, HMMR, MRPL12, RPS19, ZC3H7A, DNAJB4, NONO, API5, DDX39B, HLA-DQB1, HNRNPA2B1, VAMP5, BCL11B, PDIA2, CSK, RPN2, STIP1, ELMO1, PITPNM2, RFC2, CEP120, RPS15A, RPS12, NDUFV3, EXOG, CAMP, RPL38, PRSS16, GTF2I, SPATA6, CSRP1, SMARCD2, ADD3, ALDH18A1, CDKN2AIP, PPP2R1A, EHD1, FLOT2, SKIC8, RHOH, ATP5PD, TUBGCP4, MADD, TUBGCP3, SEC61A1, MANF, DNM2, GATAD2B, SMC4, PTPRCAP, LMNB1, RBM15, KIF11, NIPSNAP2, CEP57, CEP63, TAOK3, RPS13, CYBRD1, RPL7, PRPS1, AGPAT5, PRDX1, CCAR2, CPT1A, HYCC1, CTRB1, ELOB, SRP54, NME7, FNDC3A, STT3B, HOMER3, EIF2S1, CD74, SNRPD3, RPL22L1, PACS1, RBM12, APOO, ARPC5, SEPTIN1, GIMAP1, MYL12A, GNPNAT1, TRA2B, LDHA, FXR1, COPA, MAPKBP1, PICALM, WDR43, HDLBP, PSAP, NAAA, IL4I1, SFPQ, NDUFB5, C1QC, PRKD2, STX5, DHRS7B, YARS2, DNAJB11, CHCHD3, MGST3, SND1, SATB1, ARPC4, DYNLL1, DHX30, CALD1, NDUFA11, PARS2, LPCAT3, HSPD1, AFG3L2, KIAA0753, DERL1, LRRC47, H2AZ1, U2AF1L4, RBM14, MAP4K4, VIM, LBR, PSPC1, RPL6, RUVBL1, MYH13, IDH2, FUT8, DPF2, ATP5F1D, CSNK1A1, LMNA, ACTR3, CEP131, HSPE1, NTPCR, RFTN1, TMEM109, NUF2, CLPX, LPGAT1, ANKRD13A, VDAC1, ATP1A1, RPL37A, PGAM5, CCT4, MCM7, ABCF2, CLU, SNRPB, RPL28, CEP83, CCT6A, SAMM50, CEP135, SEPTIN9, RPL34, HYLS1, CKAP4, HYCC2, HSD17B11, PDK3, ATP6V0D1, BRI3BP, TIMM50, EIF1AY, SMAD4, TRAF2, DDX31, NELFB, RBBP4, COL6A3, NDUFB9, SMARCD1, FLOT1, DDRGK1, RPS9, RASGRP2, AP2A1, RTCB, NAPA, VPS33B, SACS, CSNK2B, DBT, PARP14, MAP1A, RPS28, VCP, DNAJC7, EIF2S3, CHAMP1, CEP290, TRAM1, ENO1, MPC2, JAK1, BZW1, RPS3A, TYK2, FBL, CSNK1G1, XRN1, RBM42, CLIP2, ZNF512, ALDH3A2, CAPN7, THY1, CELA3B, TAP2, MAP2K3, AP5S1, RETN, PTPN6, GSTP1, EXOC4, XRCC6, HAUS1, DDX17, RPL13, KIF2C, STAT3, ATP13A1, NHERF1, CEP44, MPEG1, RTRAF, SLC25A1, MTX2, APC, ARCN1, DOCK8, HELZ, CNP, ATP5MF, MOGS, LMNB2, MIOS, NDUFS2, THEM6, UHRF1, KCTD10, FKBP11, ADD2, NUP160, ABCD3, TOP2A, RETSAT, ELANE, ARRB2, SAMD9, TOMM20, MDN1, EDF1, SSBP1, MAGT1, MPP1, AP3B1, RALGAPB, FGB, ILKAP, SKAP1, NDUFS7, RAD21, SUN2, NEDD1, KIFC1, PSD4, CEP152, RPL5, CDC40, EIF3D, GBP2, SPCS3, TBL2, CD2AP, SAP18, ACAP1, EEF2, DNAJA3, H3C6, TIMM21, RPS5, YTHDC2, HLA-DQA2, BANF1, SH3KBP1, FCHO1, HACD2, IMMT, EMC2, MYH9, NAV1, CD8A, APEX1, SYNCRIP, NME1-NME2, CEP70, NUP88, PLRG1, SUPT16H, ACTL6A, VDAC2, NUP58, SERPINA3, NDUFB6, DNMT1, TLK2, MTREX, BRK1, IQGAP1, DR1, BUB3, RGS19, TCF7, CHD1, RPLP1, HACD3, GCDH, NDUFV2, DMTN, SDC4, TCP1, TCHP, CCDC15, RBM39, TFAM, CBL, COL17A1, MKRN2, CORO1A, SHARPIN, CORO2A, SYNJ1, NLRC3, GZMB, UBAP2L, MYCBP2, SIGLEC1, CEP85L, MZT2A, MIIP, HSPG2, TMA16, NXT2, ANG, CEP41, LCP1, RPL15, UQCR10, LCK, NMI, TUFM, EIF2B4, ACSL1, CCDC69, DERA, LACTB, ZRANB3, DKC1, GP2, RPL23A, DIMT1, CEP95, ABHD16A, RPS15, CEP128, DNTT, CAPN1, KHNYN, SLC29A1, NDUFS3, MPDU1, AHSA1, TMEM43, ARHGAP9, DHX9, CEP76, ECPAS, TRIM4, SCYL1, CHMP2A, ITM2B, GLUD2, VIPAS39, HSPA9, SCFD1, SRSF1, GNAI2, SFI1, SLC25A53, PKM, LEMD2, H1-3, CPLANE1, TF, PRP4K, TUBGCP5, ATP5MK, ILF3, HSP90B1, NCAPG2, ILF2, CALM2, ATP5F1A, CLTC, RPS6KB2, HSP90AB1, THRAP3, CUL3, SUPV3L1, GNL3L, ZNF326, YBX1, NFXL1, NCAPH, RPL36, DRG1, HAUS6, EIF3F, JUP, PES1, MTDH, CD47, CDH1, RPL11, A2M, LDHB, ARPC5L, EMC7, PGK1, LPAR2, COQ8A, POLB, TMEM33, PHB2, NUCLEOLIN, NLRX1, CHMP1B, AP1G1, MAP4, NMT1, FGA, MESD, SNRPA, CCDC181, RPL30, NAP1L1, HYOU1, MKLN1, DEK, CLASP2, DYRK1A, SLC43A3, SOAT1, SDCCAG8, NNT, MYL6, MSH3, UQCRC2, VRK3, TAX1BP1, DARS1, BSG, NDUFS1, NDUFA8, PNKP, NPM1, PIK3R1, MTCH2, SBNO1, AGRN, SUCLG1, IFI44L, PELP1, LRCH1, MPHOSPH8, NCAPG, MGST1, CYB5R1, PRIM2, TMT1A, DTX3L, KIAA0586, CNOT9, FXR2, SULT1A2, UPF1, RNF114, FLNA, KCTD20, U2AF2, FMR1, HNRNPF, WDR18, EFTUD2, LUC7L2, LUC7L3, RCC1, CAND1, VAV3, LIG4, RALY, CNOT1, OSBPL8, PRPF8, IKZF2, PLGRKT, PLPP3, HPX, BIN2, CNTRL, TUBGCP6, SAFB, PRIM1, USP10, RPA1, NOS1, NFIC, CEP85, CSTF3, MSH6, TMOD1, RDH11, STAT4, UQCRQ, GRAMD2B, SLTM, RPS18, MPG, BCAP31, SYMPK, RNASE6, MED24, HSD17B10, PPP2R3C, NFATC1, EEF1B2, DDX18, AP3D1, EMD, CAMK2G, HSPA8, EIF4A1, EVL, TUBB, SLC4A1, SRPRB, SMARCA2, CUX1, CD4, SNRPB2, SCLT1, RAC1, PDK1, PTBP1, POC5, GFPT1, GNA13, STUB1, PRG3, APLP2, CEP43, CDK1, KDM1A, TMC8, DHX15, NDUFS8, PARP9, RTTN, RPL26L1, SBF1, C2CD3, DEF6, HNRNPK, DNAH9, CARD6, RPL29, TARDBP, CPSF7, GPNMB, ETF1, SRPRA, H1-0, NDUFA6, OGT, NUP62, FKBP3, PRDX2, SLA, ARHGEF4, RPL35A, RPL3, HSP90AA1, GNAS, AK3, TOP1, RACK1, SCRIB, SUB1, TBC1D2B, SMCHD1, RPL12, FLNB, POLG2, CDK5RAP3, SEC11A, NUP205, TSLIG3A, SLC25A3, TTC7A, DDX6, CROCC, BCKDK, WASHC5, PRELP, RBM15B, PAICS, MSN, ORC3, RFLNB, RAPGEF3, CARD19, NDUFS5, H1-10, LRRC40, NUP35, TMEM41B, IFI35, AGPS, ABI1, SMC3, GNG2, ARFGAP2, EIF3L, ARHGAP26, MYO18A, ARID1A, RBPJ, ACTR1A, RFC4, OFD1, SLC25A4, CSNK2A3, RBMXL1, VPS51, CBFB, NDUFS4, LRCH4, CCT2, AKNA, MT-ND5, SSNA1, DECR1, SNRPD2, ZC3HAV1, H2AC21, PHF2, RFX5, DCAF7, ABLIM1, RALA, FN1, CCP110, SEC22B, SF3B3, PSIP1, XRCC4, ACTN1, MAPRE2, HNRNPM, ARHGDIA, SERPINI2, EIF3G, MDH1, SPTA1, NOMO3, HLA-C, ACAP2, NACA, VRK1, NR3C1, SMARCC2, HNRNPLL, RPS27A, FLII, WASF2, MYBBP1A, PARP12, TRIM25, AIFM1, SMARCE1, STT3A, RORC, EMC3, CNOT11, EIF2S2, DDX19B, RBM43, DPM1, IMPDH2, CNTROB, YTHDF2, PEDS1-UBE2V1, PAG1, PARP1, RBM25, HSD17B4, RFC1, DDX3X, MRE11, PGLYRP1, HSPA1A, RPN1, GCN1, DOCK10, CPSF6, NDUFA10, SNRNP200, ODF2, SARNP, RPL22, CDC50A, RALGAPA1, NDUFB4, RPS21, STOM, CCDC22, RRBP1, KHDRBS1, HNRNPA0, GTF2B, SPATA2, CCT3, ARHGEF1, POC1B, PIGS, SACM1L, CCHCR1, ISG15, TECR, H2BC26, ARGLU1, RPL9, PUF60, IKZF1, RPS3, TXN, POLR2B, PAN2, DGKA, STXBP2, CDK5RAP2, EIF4G3, BTF3L4, AKAP9, MSH2, ARMC10, RPL19, HNRNPUL2, DDX47, TXK, KDELR1, MCM3, CAPRIN1, SMARCA5, MTA2, SPTAN1, UBTF, SEPTIN7, CEP192, XPO1, DNAJC11, ANP32B, ITPR2, ESYT1, CAMK2D, WDR59, ARPC3, CCDC18, TOP2B, RPL4, DYNC1LI1, EFR3A, IST1, DOK1, CHMP4B, AKR1B1, DDX1, CLASP1, AMACR, SNRPA1, GFOD1, LONP1, RUVBL2, ARHGAP45, CYFIP2, EEFSEC, LIG1, ADAR, ATAD3C, TRAF4, ERLIN2, HP1BP3, CNOT10, VCL, LGALS8, HADHB, XRCC1, IK, PRSS3, LAS1L, NCOA5, GRK2, U2AF1, WASHC4, DOCK11, UBASH3A, PREB, RTCA, CCNY, PLK1, DMGDH, PDIA6, VPS13C, RPS6, PDCD4, KCTD12, MYO1C, APOOL, PRPF6, CEP162, ATP6V0A4, FOXP1, TNFAIP3, STX4, HAUS3, PRKACB, GSE1, PHGDH, EIF5AL1, DYNC1H1, PABPC3, NDUFB11, COXFA4, PAFAH1B1, ATP5F1B, PHB1, CLTA, SLC16A1, SNAP23, MIB1, EIF4G1, TRAF3IP3, PSMD2, ZAP70, USP39, ARPC1B, FMNL2, STXBP3, SHBG, ERCC6L, ARPC2, SRSF3, NDUFA2, IKZF3, HAUS7, ALYREF, ATP5PO, KIF2A, PIK3CG, PIK3CD, COL6A1, ABCC4, WDR90, DCTN1, PA2G4, PTPN7, PFN1, NUP93, TTN, LGALS9B, STOML2, MED16, CHD4, CSE1L, ACOT9, MORC3, SMC2, RPL27A, GCC1, VPS39, RFC5, KRAS, LRRC45, MTHFD1, AKAP13, BUD31, SRSF6, CAPZA2, DDX24, OBSCN, TBC1D31
Column: 41598_2019_43338_MOESM2_ESM.xlsx-Samples_Report_20160601-Unnamed_9
Caption: The initial analysis (Suppl. Table **1**)  Suppl. Tables 1

Genes (7): CEP72, STIL, CPAP, NDE1, PLK4, SASS6, AURKA
Column: 41598_2019_Article_43338.nxml--KE37_cells
Caption: or KE3758 centrosomes were subjected to an enrichment analysis centered on biological processes (Table **1**)  Extract from Supplementary Tables 2 and 3KIAA0753Lamb thymusCHMP4BXPO1VPS4BCHMP2ACHMP1BCEP85KIF11NPM1RBM14

Genes (17): CEP63, TUBGCP3, TUBGCP6, CEP152, CEP120, CEP76, CEP135, CCP110, CDK5RAP2, CEP192, TUBGCP4, TUBGCP2, NEK2, TUBGCP5, SPICE1, CEP131, C2CD3
Column: 41598_2019_Article_43338.nxml--Both

Genes (10): KIF11, CHMP1B, XPO1, VPS4B, KIAA0753, CEP85, CHMP2A, RBM14, NPM1, CHMP4B
Column: 41598_2019_Article_43338.nxml--Lamb_thymus

Paper: PMC6510768 (part 2 of 2)
